Paper: PMC8437376 (part 6 of 14)
Source: Rummagene, which extracts columns of genes from supplementary tables. Genes are given as human symbols even where the study used another organism, and not in the table's order.

Column: NIHMS1737338-supplement-2.xlsx-15-Ensembl_Gene_ID
Caption: 55 isoform co-expression modules by analyzing the gene and isoform transcriptomes (Tables S8 and **S9**)
Genes (352): SPPL2B, LRAT, RPL6, ZAP70, NOL3, ACTG1, NREP, DDX47, CALML3, SMAD4, SUSD4, TFG, ACHE, FCHSD1, DRAM2, DPY19L4, DEAF1, SLC37A2, CYRIB, APBA3, C2orf15, CHL1, ITGB1BP2, ALK, CENPX, LRRD1, HMCN1, LHFPL6, SLF1, TRABD2A, FUT1, RNF152, CHST1, SIAE, LEF1, CMPK2, LRRC17, YIF1B, QRFPR, TMEM267, ID4, RDH13, RPA3, NOTCH4, NAALADL1, ARHGEF16, SMPDL3B, BLTP1, EPHB3, BDNF, NHSL1, ETS1, UBE2J2, DNAL1, CACNA2D3, SPIDR, TUBE1, DCTN4, DMTF1, CTNNB1, ADAMTS16, KLHL13, SLC40A1, GALE, CBLN4, FSTL1, B3GNT7, LUZP2, ELAVL2, RAB3B, TFF3, PARP10, KCNJ5, KLK10, AKAP12, GGH, AK6, C22orf42, PIP5KL1, DCBLD1, PACRGL, HDGFL3, PODNL1, IRF5, MOXD1, STARD3NL, SMYD2, NEGR1, BEST4, DHRSX, EHHADH, HMGCS1, SPMIP5, RDX, CALB2, DEFA5, SAMD5, LRR1, SEZ6L, SCLY, RFC4, HAS2, DENND1B, LRRTM3, PDZRN4, FAM124B, BBS9, INIP, TRA2A, PPBP, RPAP3, SLITRK6, ZNF420, HPGDS, RSL24D1, BMAL2, RNF220, UBE2D2, LHX9, POGLUT2, SLC26A11, SYNE4, SCHIP1, OPRK1, CBLN2, WNT4, SLC35A1, ASB2, S100A10, KAT6B, ING5, AP3M2, ARTN, CHRM2, YBX2, KAT5, CBR4, KRT18, ATP5F1C, FYN, PRSS12, CSPG5, SLC2A6, NTS, SCML4, RAB27A, CDKN1C, COMMD8, NR2C1, MED24, RGS3, LACTB, LDLR, SPDL1, RPL8, GNS, KIF22, C2CD4B, TBCB, GALNT3, CCDC90B, LIPJ, RABGGTB, CADM1, EGFL6, CKAP2, MXRA5, PCDH10, GALR1, CHST9, KCND2, CRISPLD1, CPAMD8, SEMA5A, BAG4, SLC38A6, SUDS3, CDH8, PRMT1, RFNG, METTL5, NDRG4, PROX1, CHST2, PGAP4, TLL2, PFDN4, WDR45, ATP11C, CNTNAP2, CHRNA7, SUMF2, CAPN7, TBL1XR1, PYCR1, TP53I3, FDPS, ARL1, ANKRD42, SNRPN, KCNMB2, FAM241B, TMEM62, SLC25A14, EPCIP, ZC2HC1B, NUP42, CCDC74A, FIGN, MRPL19, IFT22, CCDC32, CCDC141, ATP6V0B, RINL, CFAP61, NSUN7, EDNRA, NKD2, ZIC4, NAGS, NADK2, CIBAR1, KERA, CFHR1, TBC1D16, ADCK5, CPLANE1, CPNE4, GRIN3A, STAU2, TCF7L2, RAB3C, KANSL1, HSD11B2, LAMB3, RGMA, TENM1, CNTN4, VCAM1, PDGFB, TSGA10, PRR5, NECAB2, KDF1, TAL1, AK9, MGAT4C, CD226, IL3RA, LMO1, CUL4B, SYT17, MAGED2, CEACAM21, CREG1, CFAP68, PI15, PRICKLE1, CNTN6, ZFYVE1, PPIH, SPSB3, GFUS, RTRAF, IMMP1L, SLC1A4, MMP2, ZYX, ANO2, POLR3F, ADAM15, SACK1G, DACH2, PAWR, MC4R, SLC3A2, PANK3, ARMC6, CSDE1, KITLG, LAMA4, C19orf81, SETD9, NXPH1, HEATR5A, RASGRP2, CAPN1, MKRN1, TSHZ2, VWC2L, TIMM17B, STRADB, SNAP91, DDAH2, DMAP1, BEX2, EMX2, TATDN3, MVB12A, CRTAC1, MAP4K1, MSMO1, MYBPC2, ANXA3, ANOS1, ZFHX4, HAUS2, NCMAP, TMEM120A, IHH, GBX2, MSANTD1, OPRM1, ANO10, TAF5L, HACD1, OLFM1, PANK1, HACD3, OXA1L, IER3, PDE5A, PRIMPOL, SNCA, WLS, PTGES3L-AARSD1, CD247, MACROD1, NTNG1, FRMD8, PGM2L1, TGDS, RGS8, C1orf53, IRAK2, FAM114A1, TP53BP1, RGS19, ERGIC2, DAP3, SSR2, ARHGAP18, SCLT1, GNPDA1, RIT2, TC2N, RAP1B, ZFHX3, CHRFAM7A, TPM1, MAST4

Column: NIHMS1737338-supplement-2.xlsx-16-Gene_Symbol
Caption: 55 isoform co-expression modules by analyzing the gene and isoform transcriptomes (Tables S8 and **S9**)
Genes (309): ANO10, GOLGA6L7, YPEL4, PLCH2, BCAR1, ABLIM3, BOP1, ZIC4, SYNGR2, RAB3IP, PDIA2, SFI1, ACSF2, TCEA2, ZYX, KAT6A, FAM153A, PLA2G4B, GRIN2C, PLEKHM1, KPTN, GLS2, STXBP1, TRIM7, CBLN1, SGSM1, CDC42BPG, GRK2, HAGH, PITPNM3, NRG4, VSX1, GARNL3, SLC2A11, ELMO2, CLDN9, AFAP1L2, PRKACA, CLCN7, SYNE1, IL16, UNC13A, RABL6, BEGAIN, NHERF1, CCNP, MAP3K12, TPCN2, CELF4, TLE2, PKNOX2, MARK3, ABCA7, TPRN, ADD1, SHMT1, NUP85, NDUFA11, ITGA3, LRCH4, ACAP3, MAML1, GALNT9, PI4KA, ASPSCR1, CHKB, PMM1, ABHD17A, CFLAR, SREBF2, ZFYVE28, GRM4, IGSF21, DNM2, BICDL1, ARHGEF25, SYNGR1, MYO18A, ABTB1, RIMS1, SLC22A5, BDH1, MXD4, CABIN1, RPS6KA1, ABHD14B, CBFA2T3, BRF1, CHN2, PIP5K1C, MLXIP, PRRT1, KDM4C, CRELD1, PTCH1, SLC27A1, GFRA3, SPATA20, TFAP2E, ST8SIA5, IKBKB, CCNJL, DNM1, PILRB, FAM168A, LETM2, GPRC5C, MGRN1, STK10, SMG1, KAZN, SPTBN4, ARRB2, TNK2, GAS7, PTK2B, TNFRSF25, VSIG8, TRIM11, TUBB4A, SPTB, MICAL2, TTC7B, SRRM3, SIRT7, INPP5J, FLCN, UCKL1, KCNC3, HAUS5, PAXIP1, CHRD, POR, MAPK8IP2, TMEM178A, SLC60A1, INTS11, PHPT1, ANKS6, PXN, GPR162, MAMDC4, HPCAL1, PKD1, AXIN1, GGA1, SEPTIN9, RAB11FIP4, PLEKHH3, SHPRH, SLC17A7, MTCL1, GOT2, GIT2, MLXIPL, BCAT2, GNA11, EME2, CLIP1, SCN2A, KCNT1, CLASP2, ABCA5, ENO2, TMEM266, BSG, TCF25, ERVH48-1, HECTD4, YPEL3, IL11, HEXA, MICAL3, EXPH5, DAO, CRTAM, NCOR2, NDRG4, SPTBN2, SMPD4, NPIPA1, P2RX4, DPP6, DAZAP1, LPIN1, RGS11, PLA2R1, FHIP2B, FBXW4, MAEA, COL27A1, DNASE1L2, KLHL3, MTCL2, PATJ, CDHR3, NDUFA3, PWWP2A, LDLRAP1, CD81, MAP2K2, MIDEAS, EIF3K, PKM, AVIL, STX1B, RBFOX3, HSD3B7, SAP25, NAPA, SDF4, P3H3, AKT2, PPFIA4, RUNDC3A, DRG2, EPHA1, YIF1B, SCN1B, MAPK8IP3, SYT7, CATSPERG, OGDHL, PRCD, ECHDC2, STK11, ERGIC1, BRICD5, ENGASE, DHDDS, GRAMD1B, ZNF273, RANBP10, KLC2, SDIM1, ABHD12, ABCC8, ST18, ABLIM1, DOC2A, BSCL2, NAA10, CTBP1, RTN4R, TPCN1, ATP2B2, TAF15, MKNK2, TMEM59L, ARHGEF10L, ATP5F1D, MAN1C1, KCP, BRSK2, RAB15, TLE5, OVOL3, SLC25A34, PCBP4, MCF2L, POLB, SYTL1, MTUS1, USP45, CKMT1B, IRF9, LAMA5, COQ8A, NELFA, MYBBP1A, BCL6, CXXC5, CA4, PIN1, AGAP3, NPFF, VRK3, CRHR1, CACNA1A, TMEM229B, MDGA1, NPFFR1, HSF4, NME9, CCDC88B, ZDHHC14, CDH23, CLSTN3, MORN1, ARHGAP44, SUSD6, EPB41, PDE4DIP, STARD5, CCDC61, TSPAN15, TSPAN9, ZNF605, FNBP1, CAMK2B, SSH3, INTS1, BMP1, ZNF600, CATSPER2, FGFR1, SPTBN5, STX1A, NUMBL

Column: NIHMS1737338-supplement-2.xlsx-16-Ensembl_Gene_ID
Caption: 55 isoform co-expression modules by analyzing the gene and isoform transcriptomes (Tables S8 and **S9**)
Genes (305): COL27A1, LAMA5, BRSK2, TLE5, LETM2, DRG2, DAO, TCEA2, PI4KA, FAM153A, PLEKHH3, MTCL1, ZDHHC14, CRTAM, MTCL2, POLB, GRIN2C, ADD1, RPS6KA1, NDRG4, RBFOX3, CABIN1, ACAP3, SLC60A1, CCDC61, RABL6, BCAR1, CAMK2B, SLC2A11, SRRM3, MAN1C1, BEGAIN, RAB11FIP4, ANO10, TLE2, CATSPER2, NDUFA3, TMEM229B, HSD3B7, OGDHL, PPFIA4, PDE4DIP, ENO2, AXIN1, LDLRAP1, CRELD1, BMP1, EME2, PKNOX2, PAXIP1, GNA11, FLCN, ZNF605, KCNC3, COQ8A, CKMT1B, KDM4C, NPFF, HSF4, ST8SIA5, ARHGEF10L, CLIP1, HAGH, SGSM1, MXD4, ABLIM1, PTK2B, ABHD12, NRG4, FAM168A, PLCH2, ACSF2, HEXA, GFRA3, NELFA, NHERF1, ABHD14B, SMG1, VSIG8, STARD5, CATSPERG, ATP2B2, VRK3, MGRN1, SIRT7, MAP3K12, GAS7, SMPD4, FNBP1, SCN2A, BSCL2, MLXIPL, SLC17A7, LRCH4, GALNT9, VSX1, SYTL1, UCKL1, KAZN, DOC2A, HAUS5, SYNGR2, P3H3, SPTBN5, PHPT1, KPTN, GOLGA6L7, RAB15, HECTD4, CFLAR, ARHGAP44, MCF2L, ST18, YIF1B, ZYX, TMEM59L, NPFFR1, TFAP2E, PIP5K1C, ABTB1, NUMBL, BDH1, DHDDS, CRHR1, MTUS1, KCP, TPCN2, MICAL3, INPP5J, BCL6, TTC7B, MYBBP1A, NDUFA11, MICAL2, SYNGR1, KLHL3, DAZAP1, CTBP1, SAP25, IKBKB, ABCC8, IL16, CDHR3, TMEM178A, DPP6, PKD1, ARHGEF25, MAEA, SSH3, PLEKHM1, PLA2R1, INTS1, GRK2, FHIP2B, STX1A, SREBF2, STX1B, PXN, TRIM7, MARK3, GPR162, AFAP1L2, FGFR1, SLC27A1, ZNF600, PRRT1, KAT6A, ELMO2, POR, PRKACA, UNC13A, SUSD6, YPEL3, BSG, P2RX4, OVOL3, TNK2, ASPSCR1, NAPA, AVIL, RTN4R, INTS11, ZIC4, CLASP2, NPIPA1, MIDEAS, EPHA1, SEPTIN9, TPCN1, SPATA20, EPB41, SYT7, PCBP4, GPRC5C, IGSF21, CDC42BPG, MYO18A, SPTBN2, CCNJL, HPCAL1, CBFA2T3, MKNK2, GLS2, MLXIP, GGA1, TMEM266, CHRD, RIMS1, ARRB2, TRIM11, BCAT2, PILRB, CD81, MAPK8IP2, DNASE1L2, PLA2G4B, TPRN, TUBB4A, SLC22A5, CCDC88B, EIF3K, MAP2K2, MAML1, ECHDC2, TSPAN15, CBLN1, ERVH48-1, SHPRH, MDGA1, SCN1B, TSPAN9, MORN1, USP45, YPEL4, ABHD17A, CLSTN3, SLC25A34, PWWP2A, CLCN7, RGS11, FBXW4, NUP85, EXPH5, DNM2, CHKB, CCNP, PIN1, SDF4, PTCH1, ENGASE, MAPK8IP3, STK11, GIT2, STK10, SFI1, GRAMD1B, ABCA5, ABLIM3, GARNL3, RUNDC3A, SPTBN4, SPTB, AGAP3, LPIN1, KLC2, CLDN9, IRF9, MAMDC4, PDIA2, ZFYVE28, BICDL1, IL11, SHMT1, PKM, AKT2, STXBP1, PRCD, ZNF273, NCOR2, ABCA7, CELF4, PMM1, ERGIC1, ITGA3, TCF25, GOT2, CACNA1A, SYNE1, CXXC5, RAB3IP, PITPNM3, RANBP10, NAA10, DNM1, CDH23, CA4, ATP5F1D, BRICD5, PATJ, KCNT1, ANKS6, TNFRSF25, GRM4, NME9, BRF1

Column: NIHMS1737338-supplement-2.xlsx-17-Gene_Symbol
Caption: 55 isoform co-expression modules by analyzing the gene and isoform transcriptomes (Tables S8 and **S9**)
Genes (361): ATP2A2, TOM1L1, ALDOA, NF1, SNX14, ATP6V1A, TLN2, GABRA4, TNK2, P4HA2, TRIM44, CNTNAP2, SAMD4A, ZNF595, CACNA1D, GPM6B, SPOPL, CNNM1, IL1RAPL1, MYCBP2, PARP2, NUP50, GPR176, GAS7, CMTM4, RRM2B, EPS15, UNC13A, IPCEF1, ZFR, ADAM23, CUX2, PIK3CG, DCAF8, RIMS1, NR3C1, EXOC6B, MBNL1, PLCB1, TMTC1, PRRX2, SIGLEC1, KCNT2, RIMS2, AAK1, MYO5A, ANKRD6, SPTB, PAK1, CLDN12, ARHGAP44, ATG2B, C12orf43, MTMR7, KRTAP5-2, MAN2A1, ARHGEF9, MAN1A2, ADD2, SLIT3, PDE4DIP, IL1RAP, COG1, NTN4, ATP6V1C1, FBXO32, CDH12, ZNF248, MEF2D, SPEG, PCDHA5, ESYT2, MYRIP, UXS1, NIPA1, L3MBTL1, ARMC10, NRXN3, UBE2W, BCLAF1, CAP2, BTBD1, TGOLN2, MIGA1, WDR1, TDRD9, MYH10, FBXL18, ADGRB2, KCNJ3, PACRGL, TRIM9, LMO7, PNPLA1, ARHGAP32, CYP7B1, CHP1, MAGI2, PCDH7, GPR26, SLMAP, BLOC1S2, RGS12, CAMK4, NCALD, KCNMA1, PPFIA2, ASB18, NIPBL, ILDR2, CHM, ABCA5, RYR2, RPS6KA3, PPP1R12B, SLC8A2, IRAK1, LANCL1, METTL15, TBC1D5, PDP1, SLC24A2, SHROOM3, IWS1, EPHB3, MEF2A, POMT1, SLC35B4, COBL, INPP4A, WDR37, ARHGEF7, SSX2IP, ALCAM, TECTA, FAM120A, TUBGCP4, TMEM132B, REEP5, CACNB4, REPS2, PDE2A, LANCL2, CDR2, ZNF701, ATP2B2, R3HDM1, DGKI, LRRC4C, TMEM200A, C12orf42, SACM1L, MTX3, TTC39B, DLGAP2, GSTO2, RHOBTB2, DZIP3, LDLRAD4, NPBWR1, CAPRIN2, TASP1, GABRB2, PCLO, HOMER1, RIMBP2, GRAMD1B, CDKL5, EFR3A, NR4A1, ACADSB, LNX1, LRRC7, SPRED3, APC, GABRA5, GRIA4, SIRPB1, SLC16A7, EGR3, ZDHHC17, MAGI1, OTUD7A, PHLPP2, DPP8, PRKACB, PDK3, MAPK6, OPA1, ZDHHC23, C2CD2L, SLC39A10, USP46, SYBU, SH3RF1, EPHA4, SYNE1, ATG101, NTRK3, ELL2, NCEH1, GABRG2, CD163, ATP2B3, PCSK1, SENP5, RASGRP1, KIRREL3, TCP11L1, CLSTN1, ENC1, CX3CL1, NREP, SEZ6L, PRUNE2, INKA2, ZFP92, NIPA2, ANKRD33B, PSD3, ERC2, RIMKLA, ETV5, CHIC1, SORBS2, MICU3, CDH11, SPOCK1, SEMA5B, FHOD3, NCOA7, EPHA6, TOGARAM1, SLIT2, P2RX5, CHRM3, DOCK4, ATF4, SYT5, PCGF5, RAB11FIP4, LRRC8B, FBXO10, HOOK1, MAP4, KCNQ3, SPATA2L, C6orf120, PTPRJ, OSBP2, ABCB6, PPFIA3, ARPP21, TMEM215, SLC2A13, KCNV1, EIF5, NRG3, EPB41L3, VXN, PEX5L, CADM2, ATRNL1, FBXO41, SCN8A, PRICKLE2, ADAM22, MEF2C, ADGRL2, ANK3, ASPHD1, GULP1, SSTR1, CARF, KCNQ2, DLG1, MCTP1, BLTP3B, FAM219B, BAG4, SYP, IFT80, IL6ST, DSG3, PAK3, TSC2, RAB5A, CCSER2, APBB1, ATXN3, PBX1, DGKH, CBARP, RXFP3, PRKAR1A, CEP126, ASTN1, CDC42SE2, NECAB1, GNB5, DNAJB14, GRM7, AJAP1, SCN3B, SYNGAP1, PTPN11, PPM1K, IDS, ACSL4, HS6ST3, PLEKHA6, HACE1, SNTB2, CLOCK, DYRK4, SLC7A6OS, CRYM, PLPPR4, UQCC1, ATP2B1, TACC1, PPT1, CSMD1, MARK2, ERGIC1, IL12RB2, RGS7BP, PDZD4, MADD, TAFA1, LNPEP, SLC2A3, ARL6, UNC5A, FYRD1, L3MBTL4, DNAJC6, TCAP, CDK14, WASHC2A, NTRK2, ABL2, HACD2, CDC40, FGF12, JCAD, NR1D2, NAPG, MRC1, MAP1LC3B, GDA, SGCZ, TTLL7, PITPNM2, TPCN2, HCRTR1, RGL1, TTBK1, UST, SRCIN1, ATP2B4

Column: NIHMS1737338-supplement-2.xlsx-17-Ensembl_Gene_ID
Caption: 55 isoform co-expression modules by analyzing the gene and isoform transcriptomes (Tables S8 and **S9**)
Genes (356): ATP2B2, CAMK4, PRRX2, ELL2, ZNF701, NCEH1, FBXO10, L3MBTL4, TCP11L1, ZFP92, DPP8, ABCB6, R3HDM1, NECAB1, DOCK4, TDRD9, PTPRJ, PAK3, MYCBP2, GABRG2, RGS12, ARPP21, SPTB, GPR176, GPR26, ASB18, LNX1, APBB1, WDR37, ATP2B1, OTUD7A, REEP5, GABRB2, SH3RF1, IDS, CNNM1, CAP2, ACADSB, REPS2, SLC39A10, TTBK1, TCAP, PPM1K, NTRK3, MAN2A1, ANK3, SLC24A2, NRG3, DNAJC6, GRAMD1B, SYNGAP1, MAN1A2, KCNT2, DGKI, ATP6V1C1, PLCB1, TRIM9, CACNA1D, INPP4A, FBXO32, HS6ST3, TBC1D5, ARL6, RGS7BP, NUP50, CUX2, PTPN11, CHP1, FGF12, SPOPL, EPS15, PDZD4, ALCAM, ABCA5, ADGRB2, EPB41L3, ADD2, PLPPR4, BLTP3B, SIRPB1, ATXN3, SLC35B4, EPHB3, FHOD3, RAB5A, KCNV1, VXN, SYT5, BCLAF1, CLOCK, BAG4, GDA, HOOK1, CDR2, MAPK6, IPCEF1, EIF5, SGCZ, ARHGEF9, SORBS2, TRIM44, DYRK4, ACSL4, ARHGEF7, CLSTN1, CHIC1, SLC16A7, UNC5A, ZFR, NF1, ARHGAP44, PCDH7, DZIP3, HOMER1, SCN8A, CDKL5, ATRNL1, NIPA1, COG1, EGR3, GRIA4, TOM1L1, FBXL18, SLC2A13, SYBU, NTN4, SLMAP, IWS1, NR4A1, FAM219B, TTLL7, TNK2, PSD3, ATP2A2, ARHGAP32, MAP4, CX3CL1, BLOC1S2, ENC1, ANKRD6, SAMD4A, NIPBL, SCN3B, PCGF5, GSTO2, CD163, CCSER2, MAGI1, PDE2A, GAS7, UBE2W, PCSK1, ERC2, C2CD2L, RYR2, PPFIA3, SACM1L, OPA1, ESYT2, TGOLN2, RXFP3, NAPG, CNTNAP2, LDLRAD4, CHRM3, PHLPP2, P2RX5, SENP5, EPHA4, IFT80, MIGA1, SYP, GRM7, PIK3CG, CEP126, GULP1, USP46, CDH11, TUBGCP4, SLC2A3, PPP1R12B, FBXO41, CDC40, RIMS2, ATG101, MTX3, KCNQ3, TOGARAM1, RRM2B, EXOC6B, LRRC4C, PHF24, SPEG, DNAJB14, PEX5L, SSX2IP, HACE1, IL12RB2, UXS1, PPT1, NCOA7, CDH12, MYO5A, PRKAR1A, PDE4DIP, PNPLA1, RPS6KA3, WDR1, ZDHHC23, SEMA5B, NIPA2, NTRK2, COBL, TPCN2, UNC13A, SHROOM3, ALDOA, TSC2, GABRA4, SIGLEC1, TTC39B, NRXN3, MCTP1, FAM120A, LANCL2, PDP1, LANCL1, NCALD, ATG2B, MYRIP, CADM2, KCNQ2, KCNMA1, ATP2B3, NREP, SNTB2, MICU3, CSMD1, RAB11FIP4, BTBD1, LMO7, EFR3A, MEF2C, ADGRL2, SNX14, PRICKLE2, MBNL1, PITPNM2, TMEM132B, CDK14, DSG3, TMTC1, TLN2, PLEKHA6, SLC8A2, DLG1, ADAM23, OSBP2, ARMC10, IL1RAPL1, P4HA2, MYH10, SPOCK1, RIMKLA, C12orf43, LNPEP, MAP1LC3B, ATP6V1A, POMT1, ZDHHC17, LRRC7, PPFIA2, FYRD1, DCAF8, MEF2D, ADAM22, TMEM215, UQCC1, SEZ6L, ASPHD1, INKA2, CAPRIN2, APC, SYNE1, ZNF248, SPRED3, PRUNE2, C6orf120, HCRTR1, GABRA5, SPATA2L, KCNJ3, TACC1, ATP2B4, JCAD, CDC42SE2, UST, GNB5, C12orf42, CYP7B1, METTL15, KIRREL3, PCLO, L3MBTL1, PAK1, IRAK1, SLC7A6OS, PBX1, RIMBP2, LRRC8B, CHM, EPHA6, PRKACB, DGKH, PACRGL, CBARP, MAGI2, ERGIC1, RASGRP1, IL6ST, SLIT3, HACD2, GPM6B, ILDR2, MARK2, PARP2, KRTAP5-2, ASTN1, CMTM4, ABL2, RIMS1, CLDN12, RHOBTB2, PCDHA5, MTMR7, MADD, NR1D2, AAK1, RGL1, TAFA1, ETV5, CARF, NR3C1, SSTR1, IL1RAP, AJAP1, MEF2A, ATF4, SLIT2, CRYM, ANKRD33B, TMEM200A, TASP1, TECTA, CACNB4, PDK3

Column: NIHMS1737338-supplement-2.xlsx-18-Gene_Symbol
Caption: 55 isoform co-expression modules by analyzing the gene and isoform transcriptomes (Tables S8 and **S9**)
Genes (385): AMPD2, NF1, SPMIP4, HIPK1, CHGB, CCNI, SNX13, TMEM63C, GRIA4, SEMA4G, GGA1, SAMD4A, TLE5, CEP104, TIMP1, CCDC183, ZNF282, RPS6KB1, SEPTIN9, JAZF1, CDK11A, SAP30BP, CLK3, LAPTM4B, FLYWCH1, APLP2, BABAM1, PIAS1, NECAP1, GOLGA8A, RPL8, NSF, HERPUD1, CXXC5, HLA-DPB1, RBBP4, DDX5, ASXL1, FAM135A, MYL6, SSPN, DLG2, CYC1, BRPF3, MED9, ACAP3, UQCRC2, UBP1, DHX38, CHD7, GPR137B, ZSWIM8, GRN, GOLT1B, TMEM266, CNOT2, PCSK6, TOM1L2, GANC, DUS3L, IQSEC3, RPL3, ARFGAP2, BRICD5, LRWD1, KMT2D, YEATS2, WAC, DDX41, MARF1, SMAD5, PLEKHH3, AZIN1, MAP6D1, GGT7, DEF8, IRAK1, SRGAP2B, SERPINE2, ALOX5, ARHGEF9, RPH3AL, PATJ, MTCL1, ANGPTL2, ATP5F1B, PAN2, SNW1, MAP1LC3B, CIAO3, ATP6AP2, DNMT1, RAB3IP, CLU, ZNF862, PPP2CB, CRHR1, C1QBP, MICAL3, GYS1, DDHD2, NDRG4, MDGA1, PWWP2A, PCLO, HLA-DPA1, ZNF385A, MADD, PAN3, IFT46, SLC27A1, MICAL2, MTFR1L, INPP5A, RHOT2, A2M, FLNA, HNRNPD, ARHGAP12, CHD8, CHN2, SIRT3, IFT172, SRCIN1, ERP29, PRKAB1, CRTC1, FAM131B, MAP4, MAML3, C11orf52, TAF1B, SFXN5, MEF2D, BTBD3, CDIPT, GLI4, TNS2, POM121C, SLC6A1, ADCY2, DNM3, LTBP3, PEBP1, DDX56, SLTM, TPCN1, POLB, ZNF331, WDR74, PUM1, ERH, H3-3B, CNOT6, AQP7, CREB1, NCAPD3, MPP7, RTL8A, HOMER3, ITGA3, SLC8A2, PNPLA8, HNRNPUL1, LONP1, HPCAL1, PARVA, TTC7B, YWHAH, UNC13D, PPFIA4, CACNA1G, KHDC4, FGFR1, WIPI2, VIM, WBP2, MAPKAPK5, NIPA2, HDGF, RFX2, AGAP3, GNAO1, PLA2G4C, DTNA, C2CD5, CPSF4, CDK16, SAMD14, CUX1, CDK18, MLXIP, GORASP1, CCPG1, STRIP1, IDH3A, SYNE1, ANKRD11, PIEZO1, KIAA0513, SECISBP2, TANK, CAPN2, MYH10, PI4KA, DENND4A, GFPT2, CPLX2, OXCT1, RAB31, EEF2, SLAIN2, PPM1A, SEPTIN11, PTOV1, PPP1R3F, PAX6, YME1L1, ARFGEF1, ACAP2, SRGAP2, PDE4DIP, MBD3, MBTPS1, PTPN4, CECR2, POLR2D, FBXL16, GRM4, FAM131C, CCNJL, ZNF385D, PPIP5K1, PDP2, CRYAB, ITGA7, HLA-DRA, DPP8, TDRKH, BCL9L, TCP1, RAB5A, VPS51, ADD3, SMPD1, APBB1, TAF15, P3H4, PDK2, ZFPM1, FHIP1A, MACF1, ZNF536, PPP1R7, KCNK1, SIDT2, CNDP2, NOAZFP, MTG2, CAMK2B, FIP1L1, ATP1A2, GET3, RANBP10, AP2A2, EEF1D, PYCR2, TOR1AIP1, STK10, RPS11, NCOA7, ENAH, MYL12A, SLC4A8, CCKBR, RADIL, ARNT, PTPRA, HERC2, ATXN2L, RIMS3, FLYWCH2, SPATS2L, TCHP, L1CAM, BANP, COLGALT1, HNRNPA2B1, TYW3, AHCYL1, DNAJC5, APP, NR1H2, ABLIM1, MYDGF, CKAP5, NRXN2, MED16, SEL1L3, PURA, WDR20, TOPBP1, MGLL, HNRNPU, ARMC8, NEURL4, CEP250, PPP1CB, TBC1D10B, ATP6V1G2, MLLT6, PIK3IP1, ACIN1, DPF3, MAPK8IP3, MED12L, MOGS, PKN1, PPP6R3, DGCR2, FICD, TMBIM6, ST18, CES2, ASAP1, MAP3K12, CBX7, NFIC, CYFIP2, PTCH1, PIGT, BRD1, AP3B2, S100PBP, PLXNB2, SNRK, AHSA1, FXR2, SIRT2, CLSTN3, HID1, RTN3, SLC2A8, OTUD5, CRYM, HR, SS18, PPM1H, TRAPPC9, CNRIP1, NCAM1, INTS15, JOSD1, KCTD2, HDLBP, CAPNS1, SMAD7, ETV1, FOXN3, GPI, DTNBP1, ATP2C1, PKIB, ARHGAP26, SPOCK1, JTB, ALS2, ZNF579, SH2B1, ANKRD6, RBFOX3, MORF4L1, FBXO27, NFYC, GPR176, PPFIA1, HDAC6, CKB, BLVRA, CALB1, DNM2, MAT2A, PDLIM2, MTNR1A, TIMM44

Column: NIHMS1737338-supplement-2.xlsx-18-Ensembl_Gene_ID
Caption: 55 isoform co-expression modules by analyzing the gene and isoform transcriptomes (Tables S8 and **S9**)
Genes (380): SAMD14, RTN3, KCTD2, CREB1, ABLIM1, CHD8, CHGB, CLK3, COLGALT1, L1CAM, PTCH1, PURA, AP2A2, PEBP1, GLI4, MICAL3, SLC4A8, DNM3, SEPTIN11, AP3B2, NDRG4, CUX1, DHX38, HOMER3, PPP1CB, RPL8, WDR20, NSF, WBP2, ARFGAP2, PAX6, IFT172, CIAO3, DDX56, PIEZO1, TOR1AIP1, TMEM266, TCHP, TMEM63C, ASXL1, JTB, CEP250, CCPG1, CKAP5, CALB1, FIP1L1, GPR176, MYH10, UBP1, DNM2, CDK18, ASAP1, FAM131C, ADCY2, MTFR1L, JAZF1, HDLBP, FBXO27, FHIP1A, PKN1, STK10, SAMD4A, HLA-DPA1, ACIN1, ADD3, ZNF579, MYL12A, ZNF385D, MAML3, RIMS3, ATP6V1G2, RPH3AL, MYL6, MYDGF, ANKRD11, PLXNB2, CEP104, NRXN2, PNPLA8, ZNF331, DLG2, KHDC4, SPOCK1, DNAJC5, SS18, HNRNPD, ERP29, AQP7, ZNF536, FICD, ZFPM1, BRPF3, PAN3, GNAO1, PDLIM2, DNMT1, FXR2, ARHGAP12, IDH3A, FLNA, GPI, LTBP3, FAM131B, SNX13, GRM4, CHD7, RFX2, SPATS2L, GPR137B, PPIP5K1, CES2, PARVA, KMT2D, TAF1B, GGA1, CBX7, TIMM44, MAP3K12, SNW1, STRIP1, IRAK1, MICAL2, MARF1, CRHR1, MAPK8IP3, TLE5, SECISBP2, AZIN1, CAPN2, KIAA0513, NECAP1, ACAP2, SLC2A8, SLTM, PPFIA4, PAN2, APLP2, TNS2, TOPBP1, PPP2CB, MADD, HIPK1, BLVRA, GET3, HNRNPU, PCLO, TIMP1, HPCAL1, APBB1, ZSWIM8, PDP2, NOAZFP, HR, EEF2, TANK, FGFR1, GOLT1B, RAB5A, FLYWCH1, ACAP3, RADIL, SNRK, ENAH, NCAM1, GRN, SH2B1, OXCT1, YWHAH, CCKBR, ARHGEF9, RPL3, UNC13D, HDAC6, CNDP2, DENND4A, GORASP1, MPP7, GRIA4, PKIB, INTS15, MAP1LC3B, PRKAB1, HLA-DRA, PI4KA, PWWP2A, RPS11, ATP6AP2, RBBP4, CXXC5, MTNR1A, SMPD1, BANP, SLAIN2, WAC, CPLX2, CNOT6, CNOT2, SPMIP4, P3H4, SMAD7, H3-3B, CDK16, MED9, SERPINE2, POLB, CLU, ANKRD6, A2M, APP, MTG2, ITGA7, CAPNS1, HNRNPUL1, SLC27A1, CLSTN3, ZNF282, NFIC, GFPT2, C2CD5, PPP1R7, IQSEC3, DDX41, FLYWCH2, FBXL16, PLA2G4C, ATP1A2, RTL8A, BTBD3, PATJ, ITGA3, SYNE1, ARMC8, POLR2D, ANGPTL2, FAM135A, SRGAP2B, DTNA, NCAPD3, WASHC2A, PUM1, BCL9L, ARNT, SIDT2, DDX5, PDK2, PYCR2, LAPTM4B, CDIPT, KCNK1, MLXIP, CCNJL, EEF1D, ERH, PDE4DIP, GOLGA8A, NCOA7, DPP8, DPF3, ZNF385A, OTUD5, VIM, WDR74, GYS1, ALS2, CRYM, CPSF4, C11orf52, HNRNPA2B1, TCP1, TTC7B, CACNA1G, MTCL1, RHOT2, HDGF, SEL1L3, SEPTIN9, C1QBP, HID1, NFYC, CAMK2B, MORF4L1, SSPN, FOXN3, ATP5F1B, ARHGAP26, CNRIP1, PIGT, CRYAB, PPP6R3, TPCN1, DTNBP1, ATXN2L, NF1, INPP5A, WIPI2, SIRT2, MED12L, DDHD2, MDGA1, PPP1R3F, SAP30BP, CYFIP2, ZNF862, UQCRC2, RPS6KB1, PTOV1, PPM1A, MAP6D1, BABAM1, JOSD1, DEF8, AHSA1, DGCR2, PLEKHH3, TBC1D10B, TDRKH, TYW3, RAB3IP, ATP2C1, CCDC183, MEF2D, MAP4, PPM1H, MAT2A, RBFOX3, BRICD5, RAB31, LRWD1, SEMA4G, CKB, TMBIM6, CCNI, MACF1, BRD1, SMAD5, GGT7, PTPRA, S100PBP, MBD3, PIK3IP1, AMPD2, MAPKAPK5, CYC1, CDK11A, HERC2, MOGS, YME1L1, GANC, TOM1L2, HERPUD1, PCSK6, TRAPPC9, SLC8A2, MGLL, NR1H2, PTPN4, PIAS1, NEURL4, DUS3L, PPFIA1, SIRT3, RANBP10, MBTPS1, SFXN5, AGAP3, ARFGEF1, IFT46, CECR2, ETV1, YEATS2, AHCYL1, ALOX5, SLC6A1, CRTC1, HLA-DPB1, MED16, VPS51, NIPA2, LONP1, ST18

Column: NIHMS1737338-supplement-2.xlsx-19-Gene_Symbol
Caption: 55 isoform co-expression modules by analyzing the gene and isoform transcriptomes (Tables S8 and **S9**)
Genes (304): MTMR3, TENT4A, TTC17, CDCA3, BSDC1, NUP160, PHIP, CNTROB, NR2C2, SNRPF, TMBIM6, PPIP5K2, SSBP1, VIM, SEPTIN11, BRD8, DCAF17, ABCE1, MBIP, DDR1, ARMC8, PRPSAP1, NKTR, CCP110, ANKLE2, MIS18BP1, HMGXB4, DAPK1, SMARCE1, KPNB1, FDPS, PRC1, FAM111A, NCOA1, ASAP2, CEP95, UQCRB, CCDC14, RSRC2, SAFB, ZNF107, OGA, UBQLN1, NCKAP1, NARF, BCLAF1, U2SURP, CHD6, TRIM33, CPSF6, ARHGEF7, SENP7, TIAL1, MAPK1IP1L, KNSTRN, KIF21A, ASXL1, DDX39A, UBA3, SYNE1, ARID1B, MARCHF5, VEZT, USP22, ARNT, MED13L, CNOT1, DDX18, C11orf58, ST7, NDUFV2, RAPH1, CCT6A, FAM133B, RGS12, EZH2, ZDHHC13, KMT2E, RCOR3, LDHA, ATP13A3, RBM6, KDM3A, COPZ1, TMX3, DCP2, ILF2, DHX15, PARPBP, ACP1, CNOT2, DERA, INTS8, KIF22, LBR, ORC4, ZNF160, RBFOX2, APPBP2, ATG12, SNX5, RAD21, CYP51A1, METTL22, LARP4B, ARL6IP1, ERV3-1, MPHOSPH9, ORC6, MBTD1, SUPT20H, MACF1, MEST, USP33, ENO1, CASP2, VPS13B, PABPC1L, HNRNPH1, SCAF4, KANSL3, CLINT1, USP9X, CYRIB, XPO1, TM9SF2, DHX36, TACC3, VAPA, ATF2, BAZ1B, SLTM, NASP, CENPC, CPNE3, TCERG1, RNF130, RBM5, DROSHA, FSTL1, WSB1, DDX42, KCTD10, NEDD4L, TAPT1, MSH5, EIF4E, SREK1, FAR1, CORO1C, TBC1D31, GJC1, TIA1, CCND2, HNRNPM, SFXN1, NAA16, VCAN, LAMA1, ANKRD36, CEP192, PRP4K, SART3, SETD5, HDAC1, FRA10AC1, PDCD6IP, MSH6, USP7, USP24, LIG1, PNISR, CREBBP, GET1, TMA16, WDR19, PKN2, G2E3, PXDN, DENND5A, WDR70, THOC1, ZNF266, ZNF675, MORF4L1, PHF21A, PPP4R3A, MSI2, TUBE1, RNF149, TCF4, KNTC1, PPP2R5C, SMCHD1, TNRC6A, NPM1, CLK1, U2AF1, CEP89, NSD2, TPM1, DDX11, C21orf58, HMGB2, UBA6, MALSU1, WASHC4, PRELID3B, HP1BP3, GLI3, ESYT1, SPAG9, FAM76B, TXNL1, MED24, KATNBL1, LZTFL1, DDX47, ANKRD36C, CCDC74A, GMFB, ZBTB20, DCBLD2, RCOR1, HECTD2, RAI1, UBE2I, APBB2, HPS4, QKI, TRIP12, CHORDC1, WAC, DAAM1, MDM4, DDX17, ZNF207, EEIG2, FANCI, BTAF1, GPCPD1, CCDC90B, ZNF532, MTF2, CLASP1, ZNF706, PAFAH1B1, FANCA, TUBGCP3, RAP1B, PTPRZ1, FGFR1, HMGCS1, EIF3B, GTF2I, PPP6R3, PHF19, PAPOLA, MYEF2, EBLN2, UBR5, SPAG5, FZD5, NUP58, NT5C3A, TAF1D, UXS1, COPA, RTN3, WDR27, PHF10, HMGN2, ATP6V1B2, MAPK8, KMT2A, PDE7A, MAT2B, UBE2D3, CENPO, CEP97, AKAP9, NDUFA5, LEMD2, CCNL1, NAA38, CCNT2, GNAI2, NSD3, FUBP1, SPCS3, ATP6V0A2, PTPRS, FAM177A1, ZNF638, HDAC2, ROBO1, CAPZA2, SNX13, ZC3H15, TOP2B, SLC25A40, ANKRD10, CDCA7L, CDK17

Column: NIHMS1737338-supplement-2.xlsx-19-Ensembl_Gene_ID
Caption: 55 isoform co-expression modules by analyzing the gene and isoform transcriptomes (Tables S8 and **S9**)
Genes (304): TPM1, DCBLD2, FAM76B, EZH2, METTL22, CCNL1, UXS1, MEST, SPAG9, ASXL1, NARF, C11orf58, SEPTIN11, UBE2I, ATG12, CASP2, PTPRS, ANKRD36, HMGCS1, PABPC1L, RAI1, USP24, MED24, MSI2, SPCS3, GJC1, KNSTRN, DDX39A, CLK1, DAAM1, NPM1, VEZT, TM9SF2, HNRNPM, CEP95, HMGN2, PNISR, CNTROB, ABCE1, LIG1, USP33, ZNF107, ZNF675, TIAL1, GPCPD1, RBM5, TMA16, SFXN1, MTF2, KPNB1, WDR19, TUBGCP3, DDX17, NCKAP1, QKI, TBC1D31, FANCI, CAPZA2, LZTFL1, RAP1B, ROBO1, TCF4, SNRPF, CREBBP, FAM177A1, TACC3, ATP6V1B2, BSDC1, NDUFA5, UBR5, LEMD2, MACF1, LSM8, SENP7, DENND5A, KIF22, RSRC2, SPAG5, CENPO, ZNF638, FAM133B, MPHOSPH9, USP7, DHX36, ZBTB20, CENPC, PHIP, PTPRZ1, XPO1, MIS18BP1, PPP2R5C, PDCD6IP, CCDC74A, MYEF2, DAPK1, MSH5, CCP110, DDX11, CCNT2, VIM, RNF149, NSD3, SNX5, DERA, DDR1, CDK17, PRELID3B, PPP6R3, RNF130, DDX18, TENT4A, FRA10AC1, HDAC1, DDX42, TRIM33, TMX3, RBFOX2, SREK1, ZNF207, SNX13, APBB2, MARCHF5, NDUFV2, UBQLN1, MAPK8, TNRC6A, MAT2B, MBIP, SLC25A40, CPSF6, BCLAF1, CDCA7L, ANKRD10, CYP51A1, SART3, MALSU1, CNOT1, DCAF17, PPP4R3A, FZD5, ATF2, GLI3, SAFB, AKAP9, ARMC8, TCERG1, RBM6, ATP13A3, U2SURP, MBTD1, NASP, HP1BP3, U2AF1, WAC, KDM3A, ANKLE2, BAZ1B, TIA1, PARPBP, ZDHHC13, UQCRB, ANKRD36C, PPIP5K2, NKTR, RCOR3, CDCA3, THOC1, ST7, FUBP1, ARNT, RAPH1, OGA, UBA6, BTAF1, APPBP2, SLTM, CLASP1, RTN3, LBR, INTS8, KCTD10, FAM111A, PHF10, NEDD4L, FANCA, KATNBL1, DCP2, MDM4, TRIP12, CCDC14, SCAF4, LDHA, ILF2, PXDN, MSH6, CYRIB, UBA3, JPT2, G2E3, MED13L, ARHGEF7, TAPT1, FAR1, USP22, RCOR1, ORC4, SETD5, LAMA1, COPZ1, ATP6V0A2, CHORDC1, GNAI2, UBE2D3, CCDC90B, SSBP1, VCAN, SMARCE1, EBLN2, PAFAH1B1, HMGB2, CLINT1, FDPS, ARID1B, NT5C3A, TXNL1, LARP4B, SUPT20H, ASAP2, USP9X, EIF3B, HNRNPH1, CPNE3, ARL6IP1, ZC3H15, COPA, TTC17, CEP89, EIF4E, CORO1C, HDAC2, DHX15, TOP2B, VAPA, KMT2A, MORF4L1, HECTD2, TUBE1, RGS12, NUP58, ZNF706, BRD8, HMGXB4, HPS4, DDX47, CCT6A, CCND2, ESYT1, KANSL3, ENO1, NUP160, CEP192, KMT2E, RAD21, C21orf58, DROSHA, ACP1, FSTL1, EEIG2, PHF19, NR2C2, ERV3-1, PRPSAP1, SMCHD1, NSD2, GET1, PKN2, CNOT2, ORC6, ZNF532, ZNF266, PHF21A, ZNF160, TMBIM6, SYNE1, WSB1, WDR27, CEP97, NAA16, CHD6, GMFB, WDR70, KNTC1, TAF1D, MTMR3, WASHC4, VPS13B, KIF21A, PAPOLA, PRC1, PRP4K, NCOA1, FGFR1, PDE7A, MAPK1IP1L

Column: NIHMS1737338-supplement-2.xlsx-20-Gene_Symbol
Caption: 55 isoform co-expression modules by analyzing the gene and isoform transcriptomes (Tables S8 and **S9**)
Genes (314): CATSPERG, CALR, SMARCD3, LY6G5C, PIDD1, RAF1, VPS28, RSRC2, WBP1, PIN4, TRAPPC4, VPS29, SAFB2, CWC25, TMEM151B, NADSYN1, MYO9A, CD68, C6orf163, TTC31, TRAF4, FDPS, SIN3B, NUTM2A, NME4, GORASP1, SCAMP5, RBM14, IER3, EVI5L, SLC20A2, CCDC9, CORO1A, PPP1R9B, HEXD, MGST3, TRMT1, GPS1, REC8, MAPK12, SELENOH, ERGIC3, EIF3B, RPL36, IDH3G, DBNL, SETD6, YJU2B, ATG9B, PNCK, SAT2, SEPTIN11, MYBBP1A, MED22, RAB34, ZSWIM7, CSRNP2, AP4M1, ADAMTS10, WDR54, MPZ, GABBR1, C1orf35, WNT5B, COPE, HNRNPA1, ZNF829, ESRRA, ZNF692, GPC1, LTBP4, GOLGA6L4, RNF181, DDR1, MVB12A, RABL2A, EVL, GPC2, ANKZF1, ROGDI, ASGR1, DDX42, SDR39U1, TTC9B, NPAS1, KATNB1, DUSP11, CARD19, GCHFR, PSMB10, VARS1, CLASRP, BAP1, DPF1, CELF3, EDF1, SGSM2, SUMF2, CSAD, NSUN5, PLEKHJ1, CBS, RFNG, ACTL6B, RBM8A, AGAP5, ACTR1B, PTOV1, SPATA33, DVL2, TRIM28, SPSB3, ABCD4, POLR2E, MYL5, HDGF, QTRT1, PNKP, HNRNPH3, AKT2, NUCB1, SRRT, CCDC12, EXD3, PSMB4, TRA2A, POMT1, RTN2, ERVK3-1, PLEKHG5, SLC12A9, MEIS3, PRRC2B, TEX22, PLD3, NCAN, RHBDD3, WDR6, PPOX, RPUSD3, STRN4, STARD3, VKORC1, STAB1, SIRT6, LMF2, IFT88, TMEM191C, TRAPPC1, AP5Z1, KLC1, RPS6KB2, RPS2, APRT, GCDH, PSMC4, CCDC51, DXO, SRSF2, TMEM44, ARRB2, SON, MUS81, CUEDC2, USP11, YIF1B, INO80B, CUTA, FADS1, XRCC5, POMGNT1, WDR13, PFAS, TAF4, COPS6, ACP6, MAN2C1, RPL7, RPL18, CPNE1, POP5, ZNF688, ENTPD6, RNF112, EMC10, ERICH1, GTF2H4, CEP95, TCN2, LETM1, ATF6B, VPS16, RPL41, DDX49, STX4, GIGYF2, NEK3, TRAPPC14, ACADVL, AP3D1, L3MBTL1, MAP3K10, GAR1, CERS5, GADD45G, ZSWIM8, UBE2J2, PRKRIP1, KDM4B, CTBP2, VPS51, TMEM74B, SAAL1, NT5C, MRPL52, ADGRG1, FBXL6, DAXX, EXOC1, SLC25A29, CYTH2, HOOK2, MCOLN1, EXOSC10, MFGE8, RHOT2, SPOUT1, SNAPIN, NUCLEOLIN, HAUS5, FASTK, CCNL1, DUS1L, NAGK, SYP, PFKL, SFPQ, ZSCAN18, RPUSD1, SUPV3L1, CCHCR1, PSMC5, CDH4, CCDC142, PQBP1, B4GALT4, FDXR, MST1, CDC37, STK32C, PFDN6, TPR, RPL12, EOLA2, PRMT7, RDH13, MPI, EMG1, SYMPK, IFT22, RASSF7, VWCE, TBCB, RSAD1, DTX1, PPP4C, SARM1, PCED1A, FLAD1, WHR1, VPS52, OFD1, MTA1, CAMSAP3, ANAPC13, CHID1, SLC27A3, UBXN1, DHX57, ZNHIT1, CXXC1, CCS, DMPK, COMMD4, NAA10, PGAP3, TUBGCP6, CKB, TMEM138, LUC7L, MYL6, PCYT2, DGAT1, OPTN, CCDC57, DTNB, DGCR2, DNPH1, CEACAM19, TTLL3, VARS2, ENTREP3, DCTN1, PLCB2, ANAPC11, NASP, CFL1, PHF1, MAP4, PCP2, TNPO2, ECSIT, LTBP3, SLC16A8

Column: NIHMS1737338-supplement-2.xlsx-20-Ensembl_Gene_ID
Caption: 55 isoform co-expression modules by analyzing the gene and isoform transcriptomes (Tables S8 and **S9**)
Genes (313): CUTA, SLC25A29, RPS6KB2, MVB12A, NSUN5, CDH4, SUPV3L1, WDR13, LTBP4, SRSF2, SDR39U1, PQBP1, CELF3, SGSM2, VPS28, DTNB, FASTK, TTC31, RABL2A, NASP, NAGK, SPOUT1, WBP1, POP5, DBNL, CALR, CKB, QTRT1, COPE, ABCD4, EMC10, CCDC12, MPZ, SARM1, TTLL3, PCED1A, TTC9B, RDH13, TMEM74B, ZNHIT1, DUS1L, PNKP, NPAS1, ENTREP3, PIN4, STAB1, FDXR, SLC16A8, ACADVL, ADAMTS10, EVL, GCDH, POLR2E, PGAP3, POMGNT1, FBXL6, YIF1B, GPC1, TRMT1, SELENOH, RNF181, WDR54, CENPX, RTN2, PLPPR2, NUTM2A, CAMSAP3, MEIS3, ZSCAN18, ATG9B, TMEM138, SLC27A3, SFPQ, VPS51, DHX57, C6orf163, CEP95, CTBP2, CPNE1, RHOT2, DNPH1, VPS52, RAF1, CSRNP2, CXXC1, ACTL6B, SPSB3, SYMPK, CCNL1, VARS2, SCAMP5, ACTR1B, IER3, ERVK3-1, SEPTIN11, LY6G5C, SIRT6, TAF4, ERICH1, PLD3, PFDN6, COPS6, TRAPPC1, MPI, IFT88, DCTN1, L3MBTL1, FADS1, MYL6, HOOK2, WASHC1, CARD19, PNCK, RSAD1, NUCB1, CLASRP, DDX49, GABBR1, PFKL, SLC20A2, MGST3, DDX42, CORO1A, SLC12A9, SNAPIN, STRN4, MTA1, PPP1R9B, RPUSD1, EXOSC10, PTOV1, VPS29, RNF112, CHID1, UBXN1, HEXD, RHBDD3, HNRNPH3, NT5C, NEK3, IFT22, DAXX, XRCC5, FDPS, SRRT, RPL41, MYO9A, MRPL52, REC8, CUEDC2, PHF1, RFNG, TNPO2, KATNB1, DDR1, COMMD4, GORASP1, PSMB4, ASGR1, GAR1, DVL2, ROGDI, VKORC1, EIF3B, EXD3, RPL36, GOLGA6L4, TRA2A, ACP6, PSMC4, TUBGCP6, CCDC142, OFD1, TCN2, PSMB10, PLCB2, CDC37, SAT2, STARD3, PRMT7, SON, MYL5, GPS1, DMPK, MAPK12, PRKRIP1, RSRC2, DXO, ZSWIM7, CSAD, CFL1, MAN2C1, SIN3B, RBM14, TMEM191C, PFAS, MUS81, RPUSD3, CCDC51, WNT5B, CERS5, ENTPD6, STK32C, MED22, LETM1, RASSF7, TRIM28, SUMF2, USP11, ANKZF1, IDH3G, CCDC57, RPL18, RAB34, INO80B, PLEKHG5, AP5Z1, LMF2, SAFB2, SMARCD3, YJU2B, MYBBP1A, CYTH2, WDR6, PPOX, STX4, ATF6B, TRAPPC14, ADGRG1, DPF1, ZNF688, TPR, AKT2, EDF1, RPL12, CCHCR1, RPS2, UBE2J2, GADD45G, CBS, MST1, GIGYF2, WHR1, ERGIC3, FLAD1, APRT, TRAF4, CCS, TMEM44, LTBP3, SYP, CD68, EXOC1, ZNF692, EMG1, ZNF829, MAP4, VARS1, ECSIT, TEX22, KDM4B, SPATA33, TRAPPC4, ARRB2, SAAL1, DUSP11, PIDD1, ESRRA, NCAN, VWCE, EVI5L, AP3D1, AP4M1, B4GALT4, HNRNPA1, POMT1, MAP3K10, CCDC9, GPC2, ANAPC11, GCHFR, CEACAM19, MFGE8, GTF2H4, PLEKHJ1, NME4, PSMC5, AGAP5, PCYT2, VPS16, MCOLN1, HAUS5, C1orf35, CATSPERG, ANAPC13, TMEM151B, NUCLEOLIN, KLC1, RPL7, SETD6, BAP1, EOLA2, DGAT1, NADSYN1, NAA10, LUC7L, HDGF, ZSWIM8, PPP4C, DGCR2, OPTN, DTX1, TBCB
